Paper: PMC3937336
Source: Rummagene, which extracts columns of genes from supplementary tables. Genes are given as human symbols even where the study used another organism, and not in the table's order.

Column: pone.0089244.s002.xlsx-Sheet1-Table_S2_Carcinogenesis_information_conductivities_between_cancer_genes; pone.0089244.s002.xlsx-Sheet1-Unnamed_1
Caption: 4.0E-4 and a very small portion has a larger than average magnitude (Fig. 3, **Table S2**)  CICs between cancer genes (xlsx). (XLSX)  Click here for additional data file
Genes (394): ABL1 ABL2 ACSL3 AFDN AKAP9 AKT1 AKT2 ALDH2 ALK APC ARHGEF12 ARID1A ARID2 ARNT ASPSCR1 ASXL1 ATF1 ATIC ATM ATRX BAP1 BCL10 BCL11A BCL11B BCL2 BCL3 BCL6 BCL7A BCL9 BCOR BCR BIRC3 BLM BMPR1A BRAF BRCA1 BRCA2 BRD3 BRD4 BRIP1 BTG1 BUB1B CAMTA1 CANT1 CARD11 CARS1 CBFA2T3 CBFB CBL CBLB CBLC CCDC6 CCNB1IP1 CCND1 CCND2 CCND3 CCNE1 CCNL1 CD274 CD74 CD79A CD79B CDH1 CDH11 CDK12 CDK4 CDK6 CDKN2A CDKN2C CDX2 CEBPA CEP43 CHEK2 CHIC2 CHN1 CIC CIITA CLTC CLTCL1 COL1A1 COX6C CREB1 CREB3L1 CREB3L2 CREBBP CRTC3 CTNNB1 CYLD DAXX DDB2 DDIT3 DDX10 DDX5 DDX6 DEK DICER1 DNM2 DNMT3A EBF1 ECT2L EGFR EIF4A2 ELF4 ELK4 ELL ELN EML4 EP300 EPS15 ERBB2 ERCC2 ERCC3 ERCC4 ERCC5 ERG ETV1 ETV4 ETV5 ETV6 EWSR1 EXT1 EXT2 EZH2 EZR FANCA FANCC FANCD2 FANCE FANCF FANCG FBXO11 FBXW7 FEV FGFR1 FGFR2 FGFR3 FH FHIT FIP1L1 FLI1 FLT3 FOXP1 FUBP1 FUS GAS7 GATA1 GATA2 GATA3 GMPS GNA11 GNAQ GNAS GOLGA5 GOPC GPC3 GPHN H3-3A H4C9 HERPUD1 HEY1 HIP1 HLF HNRNPA2B1 HOOK3 HOXA11 HOXA13 HOXA9 HOXC11 HOXC13 HOXD13 HRAS IDH1 IDH2 IL2 IL21R IL6ST IL7R IRF4 ITK JAK1 JAK2 JAK3 JAZF1 JUN KAT6B KDM5A KDM5C KDM6A KDR KIAA1549 KIF5B KIT KLK2 KMT2A KMT2C KRAS KTN1 LASP1 LCK LCP1 LHFPL6 LIFR LMO1 LMO2 LPP LRIG3 MAF MAFB MALT1 MAML2 MAP2K4 MDM2 MDM4 MECOM MED12 MEN1 MET MITF MLF1 MLH1 MLLT1 MLLT10 MLLT3 MLLT6 MN1 MPL MRTFA MSH2 MSH6 MSI2 MSN MTCP1 MUC1 MUTYH MYB MYC MYCL MYCN MYD88 MYH11 MYH9 NACA NCOA1 NCOA2 NCOA4 NDRG1 NF1 NF2 NFE2L2 NFIB NFKB2 NIN NONO NOTCH1 NOTCH2 NPM1 NRAS NSD1 NSD2 NSD3 NTRK1 NTRK3 NUMA1 NUP214 NUP98 NUTM1 OLIG2 OMD P2RY8 PALB2 PATZ1 PAX3 PAX5 PAX7 PAX8 PBRM1 PBX1 PCM1 PCSK7 PDE4DIP PDGFB PDGFRA PDGFRB PER1 PHF6 PHOX2B PICALM PIK3CA PIK3R1 PIM1 PLAG1 PML PMS1 PMS2 POU2AF1 POU5F1 PPARG PPP2R1A PRCC PRDM1 PRDM16 PRF1 PRKAR1A PTEN PTPN11 RAF1 RALGDS RANBP17 RAP1GDS1 RARA RB1 RBM15 RECQL4 REL RET ROS1 RPL22 RPN1 RUNX1 SBDS SDC4 SDHB SDHD SEPTIN6 SETD2 SF3B1 SFPQ SH3GL1 SLC34A2 SLC45A3 SMARCA4 SMARCB1 SMO SNX29 SOCS1 SOX2 SRGAP3 SRSF2 SS18 SS18L1 SSX1 STK11 SUFU SUZ12 SYK TAF15 TAL1 TCEA1 TCF12 TCF3 TCF7L2 TCL1A TENT5C TET2 TFEB TFG TFPT TFRC THRAP3 TLX1 TMPRSS2 TNFAIP3 TNFRSF17 TOP1 TP53 TPM3 TPM4 TPR TRIM24 TRIM27 TRIM33 TRIP11 TSC1 TSC2 TSHR TTL U2AF1 USP6 VHL VTI1A WAS WDCP WIF1 WRN WT1 WWTR1 XPA XPC XPO1 YWHAE ZNF331 ZNF384 ZNF521 ZRSR2
